Gene lists read by software from the paper's tables and supplementary files (Rummagene). Names were converted to human gene symbols, whatever the organism studied; row order is not kept.

Genes (151): ABCC10 ADH7 AMPD2 AP4S1 ARRB1 ATP2B4 ATP5PO ATP6V0A4 ATP6V1E2 ATP6V1G2 AVPR1B BAIAP2 BDNF BMP2 BPGM BRS3 BUB1 C9 CACNA2D4 CACNB1 CACNG1 CACNG4 CACNG6 CALM2 CAMK2D CAMK4 CCL15 CCL20 CCND3 CCNE1 CD40LG CD59 CDC34 CDH2 CDK2 CLDN18 CLDN22 COL4A6 COMP COX5A CPT2 CREB3L1 CREB3L4 CSF2 CSNK2A2 CTBP2 CTF1 CYP2C8 CYP2C9 CYP2E1 DAO DCN DDO DGKE DGKI DLD DNM2 DPM3 DYNC1H1 E2F3 EFNB2 EGFR EIF4EBP1 EIF4G3 ENO3 FARP2 FGF14 GAD2 GALNTL6 GGT5 GLI3 GLUD1 GNAQ GPI GRB2 GRIA1 GRIN2B GSTA5 GUCA1C GUCY1A2 HAAO HAL HEMK1 HHIP HLA-DQA2 HLA-DRA HLA-DRB1 HLA-DRB3 HLA-DRB4 HLA-DRB5 HLA-E HNRNPA1 HRAS HSD17B1 IFNA16 IFNA21 IFNA5 IFNA8 IKBKB IL3 INPP4B JAG1 JUN LCK LDHAL6A LDHB LDHC MAOA MAP2K1 MAP2K2 MAPK3 MAPKAPK3 MGAM NARS1 NDST3 NEDD4L NME1 NSD1 PDHA1 PDX1 PFKFB2 PFKP PHGDH PI4KA PIGX PIK3CA PLA2G2F PLA2G4A PLPP1 PNP POLD1 POLR3D PSMB7 RFC1 RPIA RPL26L1 SCNN1B SEPHS1 SLC9A3 SOS2 SRPRA SSBP1 ST3GAL3 STX5 TAF2 TCF7 TK2 UGT1A10 UGT2B15 UGT2B28 VEGFD
Column: cas0105-0537-sd5.xls-Table_S2-A-Unnamed_23
Caption: Gene sets of the KEGG pathway, STAT3, NF-κB and PI3K/Akt

Genes (149): ABCC11 ALDH1B1 AMPD3 ARRB2 ARSA ATP6V0B ATP6V1F ATP6V1G3 AVPR1A BCAR1 BMP4 BRAF C3AR1 CACNB1 CACNB2 CACNG2 CACNG5 CACNG7 CALM3 CAMK2G CASP3 CCL16 CCL21 CCNA1 CCNE2 CD46 CD7 CD80 CDC42 CDH3 CDK4 CHP2 CLDN19 CLDN23 COX5B CREB3L2 CREB5 CSNK2B CTLA4 CUL1 CYCS CYP27A1 CYP2C9 CYP2E1 CYP3A4 DAG1 DECR2 DGKG DGKQ DLAT DNM3 DYNC1I1 E2F1 E2F4 ECHS1 EFNB3 EGF EIF4EBP1 ELK1 EP300 EXOSC1 FER FGF16 FUT8 FYN GAMT GCNT1 GGT6 GLUD2 GNAS GRIA2 GRIN2C GSK3B GSTK1 GUCY1A1 GUCY2D HADH HEXA HGD HGF HLA-DQB1 HLA-DRB1 HLA-DRB3 HLA-DRB4 HLA-DRB5 HLA-E HLA-G HNRNPA1L2 HSD17B12 IFITM1 IFNA17 IFNA4 IFNA6 IFNB1 IHH IKBKB IKBKG IL4 INPP5A JAG2 KRAS LDHAL6B LDHC MAOB MAP2K1 MAP2K2 MAP2K3 MAPK1 MAPK8 MAT1A MT-ATP6 NARS2 NDST4 NFAT5 NME1-NME2 NR3C2 OGDH PDHA2 PFKFB3 PGM1 PI4KB PIGY PIK3CB PIPOX PKLR PLA2G3 PLA2G4B PLPP3 POLD2 POLR3F PSMB8 PTPRC QPRT RFC2 RPL27 SCNN1G SEPHS2 SPIRE1 SRPRB SSBP1 ST3GAL4 STX6 TAF4 TALDO1 TCF7L1 TPMT UGT1A3 UGT2B17 UGT2B4
Column: cas0105-0537-sd5.xls-Table_S2-A-Unnamed_24
Caption: Gene sets of the KEGG pathway, STAT3, NF-κB and PI3K/Akt

Genes (147): ABCC12 ALDH2 APRT ARSB ASAP1 ATP6V0C ATP6V1G1 ATP6V1H AVPR1B BDKRB1 BRAF C5AR1 CACNA1C CACNB2 CACNB3 CACNG3 CACNG6 CACNG8 CALML3 CASP8 CCL17 CCL22 CCNA2 CCNH CD55 CD86 CD8A CDC42 CDH4 CDK6 CHAD CHUK CLDN2 CLDN3 COX6A1 CREB3L3 CREBBP CRK CTBP1 CUL2 CYP2F1 CYP3A4 CYP3A43 CYP4A11 DGKH DGKZ DHRS4 DLD DLG1 DOCK2 DYNC1I2 E2F1 E2F2 E2F5 EGFR EHHADH ELK1 EPHA1 EPO EXOC7 EXOSC10 FGF17 FGFR1 FN1 GANAB GATM GCNT3 GGT7 GLUL GRB2 GRIN1 GRIN2D GSTM1 GUCY1B1 HADHA HEXB HHIP HIF1A HLA-A HLA-DRA HLA-DRB3 HLA-DRB4 HLA-DRB5 HLA-F HNRNPA3 HPD HRAS HSD17B2 IFNA2 IFNA5 IFNA7 IFNG IKBKB IKBKG IL18 IL5 INPP5B IRS1 KAT2A LDHB LEF1 LRP2 MAP2K2 MAP2K4 MAPK1 MAPK3 MAPK9 MAT2A METTL2B MT-ATP8 NFATC1 NME2 OGDHL OR10A2 PARS2 PDHB PDPK1 PFKFB4 PGM2 PIGZ PIK3C2A PIK3CD PLA2G4A PLA2G4E PLPP2 POLD3 POLR3G PSAT1 PSMB9 RAG1 RFC3 RPL27A SLC2A2 SPIRE2 ST3GAL6 STX7 TAF4B TAS1R1 TCF7L2 TKT TOP3A TRMT11 TYMP UGT1A4 UGT2B28 UGT2B7 XYLT1
Column: cas0105-0537-sd5.xls-Table_S2-A-Unnamed_25
Caption: Gene sets of the KEGG pathway, STAT3, NF-κB and PI3K/Akt

Genes (149): ABCC2 ALDH3A2 ARSG ASAP2 ATIC ATP6V0D1 ATP6V1G2 BACE1 BDKRB1 BDKRB2 BRCA2 BUD23 CACNA1D CACNB3 CACNB4 CACNG4 CACNG7 CALCR CALML5 CASP3 CASP9 CCL18 CCL23 CCNB1 CD59 CD8B CDC14A CDH5 CDKN1A CGA CLDN20 CLDN4 COL11A1 COX6A2 CREB3L4 CRKL CSF2RB CTBP2 CTNNB1 CTSG CUL3 CYP2S1 CYP3A43 CYP3A5 CYP4A22 DAG1 DGKI DYNC1LI1 E2F2 E2F3 ECH1 ENO1 EP300 EPHA2 EPOR ERBB2 ETNK1 EXOSC2 FASN FCGR1A FGF18 FOS FYN GCNT4 GLS GOT1 GP1BA GPX1 GRB2 GRIN2A GRM1 GSTM2 HADH HK1 HLA-B HLA-DRB1 HLA-DRB4 HLA-DRB5 HLA-E HLA-G HMGCL HNRNPC HRAS HSD17B3 ICAM1 IDO1 IFNA21 IFNA6 IFNA8 IFNGR1 IKBKE IKBKG IL1B IL4I1 IL9 ILK INPP5D IRS2 JAK1 KAT2B LDHC LEF1 LY96 MAN1A1 MAP2K1 MAP2K3 MAP2K6 MAPK1 MAPK3 MAT2B MCEE MDM2 METTL6 MTOR NCAM1 NFATC2 NME3 OR10A3 PFKL PGM2L1 PIK3C2B PIK3CA PIK3CG PIPOX PLA2G4B PLA2G5 POLD4 POLR3GL PRKACA PSMC1 PSPH PSTK RAG2 RFC4 RPL28 SDHA SGMS1 ST8SIA1 STX8 TAF5 TAS1R2 TFG TKTL1 TOP3B UCK1 UGP2 UGT1A5 UGT2B4 XYLT2
Column: cas0105-0537-sd5.xls-Table_S2-A-Unnamed_26
Caption: Gene sets of the KEGG pathway, STAT3, NF-κB and PI3K/Akt

Genes (142): ABCC3 ALDH7A1 ASAH1 ASAP3 ATP6V0D2 ATP6V1G3 BACE2 BDKRB2 BRAF CACNA1F CACNB4 CACNG1 CACNG5 CACNG8 CALCRL CALML6 CASP3 CCL19 CCL24 CCL5 CCNB2 CD9 CDC14B CDKN2A CFB CLDN1 CLDN22 CLDN5 CLTA COL11A2 COX6B1 CREBBP CSK CTNNB1 CUL4A CYCS CYP3A4 CYP3A5 CYP3A7 CYP7A1 DES DGKQ DYNC1LI2 E2F1 E2F3 EGFR EHHADH ELANE ENO2 EPHA3 ERBB3 ETNK2 EXOSC3 FBP1 FCGR2A FGF19 FST FYN GAB2 GH1 GLS2 GOT2 GP1BB GPX2 GRIN2B GRM5 GSTM3 HADHA HK2 HLA-C HLA-DRB3 HLA-DRB5 HLA-E HLA-F HMGCS1 HNRNPK HRAS HSD17B6 ICAM2 IDO2 IFNA4 IFNA7 IFNG IFNGR2 IGF1 IGF1R IKBKG IL6 INPP5D INPP5E IRS4 JUN KRAS LCMT1 LDHD LFNG MAN1A2 MAP2K6 MAP2K7 MAPK1 MAPK3 MLYCD MMP1 MPST MS4A2 NCAM2 NCK1 NFATC3 NME4 NRAS OR10A4 PDX1 PFKM PIK3C2G PIK3CB PIK3R1 PLA2G4E PLA2G6 PLOD1 POLE POLR3H PRKACB PSMC2 PTCH1 PYGB RFC5 RFX5 RPL29 SARDH SDHB SGMS2 ST3GAL1 TAF5L TAS1R3 TKTL2 TP53 TRMT11 TSNARE1 UCK2 UGT1A6 UGT2B7 XRCC2
Column: cas0105-0537-sd5.xls-Table_S2-A-Unnamed_27
Caption: Gene sets of the KEGG pathway, STAT3, NF-κB and PI3K/Akt

Genes (145): ABCC4 ALDH9A1 ATP6AP1 ATP6V0E1 ATP6V1H BAD BST1 CACNA1S CACNG1 CACNG2 CACNG6 CAMK2A CANT1 CASP8 CBL CCKAR CCL2 CCL25 CCNB3 CDC16 CDC42 CDH2 CFD CHEK1 CLDN10 CLDN23 CLDN6 CLTB COL1A1 COX6B2 CR1 CTNNB1 CTNNBIP1 CUL4B CXCL8 CYP3A43 CYP3A7 CYP8B1 DFFA DGKZ DMD DYNC2H1 E2F2 ELK1 ENO3 EPHA4 EPHX2 ERBB4 EXOSC4 FASLG FBP2 FCGR1A FCGR2B FGF2 FHIT FMO1 GDF5 GH2 GLUD1 GNPAT GP5 GPT GPX3 GRAP2 GRB2 GRIN2C GSTM4 GUCY1A2 HADHB HK3 HLA-DMA HLA-DRB4 HLA-E HLA-F HLA-G HMGCS2 HNRNPM HSD17B7 ICOS IFNA1 IFNA5 IFNA8 IGF1 IGF1R IL10 IL18 IL1A IL4I1 INPP5J INS INSR JAK2 JUN KRAS LCMT2 LEF1 MAML1 MAN1B1 MAP2K1 MAP3K5 MAPK1 MAPK10 MDH1 MMP2 MMUT MTAP MTOR NCK2 NFATC4 NME5 NOTCH1 OR10A5 PDPK1 PFKP PIK3C3 PIK3CA PIK3CD PIK3R2 PLA2G5 PLA2G7 PLOD2 POLE2 POLR3K PRG2 PRKACG PSMC3 PTCH2 PYGL RARS1 RFXANK RNASEH1 RPL3 SDHC SDS SGPL1 ST3GAL2 TAF6 TAS2R1 TPM3 UCKL1 UGT1A7 UROC1 USE1 XRCC3 XYLB
Column: cas0105-0537-sd5.xls-Table_S2-A-Unnamed_28
Caption: Gene sets of the KEGG pathway, STAT3, NF-κB and PI3K/Akt

Genes (141): ABCC5 ATP6V0A1 ATP6V0E2 BID BUD23 CACNA1A CACNG2 CACNG3 CACNG7 CALCRL CAMK2B CASP9 CBLB CCKBR CCL20 CCL26 CD14 CDC16 CDC20 CFH CFTR CHEK2 CHUK CLDN11 CLDN3 CLDN7 CLTC COL1A2 COX6C CPT1A CR2 CTNNA1 CUL1 CUL5 CYP3A5 CYP4A11 DBI DCK DCT DFFB DYNC2LI1 E2F3 EMD EPHA5 EREG EXOSC5 FAR1 FBP1 FCGR2A FCGR2C FGF20 FLOT1 FMO2 FN1 FOXO3 FSHB GDF6 GHR GK GLUD2 GP6 GPAM GPT2 GPX4 GRB2 GRIN2D GSTM5 GUCY1A1 HDAC1 HIBADH HLA-DMB HLA-DRB5 HLA-F HLA-G HNRNPU HSD17B8 ICOSLG IFNA10 IFNA6 IFNB1 IFNG IGF1R IL12A IL1B INMT INPP5K IQGAP1 ITPR1 KRAS L2HGDH LEP MAML2 MAN1C1 MAOA MAP2K1 MAP3K7 MAPK1 MAPK10 MAPK11 MAPK3 MDH2 MMP9 MPI MTR MYC NME6 NOS3 NUCLEOLIN OR10A6 PCCA PHPT1 PIK3C3 PIK3CA PIK3CB PIK3CG PIK3R3 PLA2G6 PLD1 PLOD3 POLE3 POLR1H PRKACA PRKX PSMC4 PYGM RARS2 RFXAP RNASE3 RNASEH2A RPL30 SDHD SGPP1 SHH SHMT1 ST6GALNAC1 TAF6L TAS2R10 TPR UGT1A1 UGT1A8 VAMP1
Column: cas0105-0537-sd5.xls-Table_S2-A-Unnamed_29
Caption: Gene sets of the KEGG pathway, STAT3, NF-κB and PI3K/Akt

Genes (135): ABCC6 ATP6V0A2 ATP6V1A CACNA1B CACNA1C CACNG3 CACNG4 CACNG8 CALD1 CAMK2D CBL CBLC CCL21 CCL27 CDC23 CDC42 CFI CGA CLDN14 CLDN4 CLDN8 CLTCL1 COL2A1 COX7A1 CPT1B CSF1 CSK CTNNA2 CUL7 CXXC4 CYCS CYP3A7 CYP4A22 DGUOK DVL1 DYNLL1 EGF EHHADH ENDOD1 EPHA6 ERO1A EXOSC6 FAR2 FBP2 FCGR2B FCGR3A FGF21 FLOT2 FMO3 FRS2 GAB1 GALNT17 GDF7 GK2 GLUL GNA11 GP9 GPAT2 GPX5 GRB2 GRM1 GSK3B GSTO1 GUCY1B1 HDAC2 HIBCH HLA-DOA HLA-E HLA-G HSD3B1 HSPA1A HSPD1 IFNA13 IFNA7 IFNE IGF1 IKBKB IL10 IL12B IL2 IL33 IL4I1 INPPL1 ITPR2 KMO KRAS LEF1 LEPR LILRB3 MAML3 MAN2A1 MAOB MAP2K2 MAPK1 MAPK10 MAPK11 MAPK12 MAPK8 ME1 MYC NAGK NFKB1 NME7 NRAS OCLN OR10A7 OXCT1 PCCB PIK3CB PIK3CD PIK3R1 PIK3R4 PIK3R5 PLD2 PMM1 POLE4 PRKACB PSMC5 PTCH1 RNASEH2B RPL31 SDS SETD1A SGPP2 SHMT2 SI SMO SUCLA2 TAF7 TAP1 TAS2R13 TNF UGT1A10 UGT1A9 VAMP2
Column: cas0105-0537-sd5.xls-Table_S2-A-Unnamed_30
Caption: Gene sets of the KEGG pathway, STAT3, NF-κB and PI3K/Akt

Genes (127): ABCC8 ATP6V0A4 ATP6V1B1 CACNA1C CACNA1D CACNG4 CACNG5 CALM1 CAMK2G CBLB CCL22 CCL28 CCR5 CDC25A CFL1 CHRM1 CLDN15 CLDN5 CLDN9 COL3A1 COX7A2 CPB2 CPT1C CSF1R CTNNA3 CXCL1 DAAM1 DDB1 DDB2 DGAT1 DHDH DVL2 DYNLL2 EGFR ENDOG ENPP1 EPHA7 EXOSC7 FABP1 FCGR2C FGF22 FMO4 FOXO1 G6PC1 GAB1 GAB2 GLA GNAQ GNAS GNPAT GOT1 GPD1 GPX6 GRB2 GRM5 GSTO2 HLA-DOB HLA-F HMGCL HMMR HRAS HSD3B2 HSPA1B ICA1 ID1 IFNA1 IFNA14 IFNA8 IFNK IKBKG IL12A IL15 IL1A IL6 IPPK ITPR3 KYNU LMO7 LYN MAN2A2 MAP2K1 MAPK1 MAPK10 MAPK12 MAPK13 MAPK3 MAPK9 ME2 METTL2B MFNG MT-CO1 NANP NIT2 NRAS NT5C OR10AD1 OXCT2 PIK3CA PIK3CD PIK3CG PIK3R2 PLPP1 PMM2 POLL PRKAA1 PRKACG PRKCA PSMC6 PTCH2 RAD23A RNASEH2C RPL32 SARS2 SETD1B SMPD1 SMS SRR STK36 SUCLA2 SUCLG1 TAF7L TAP2 TAS2R14 TREH UGT1A3 UGT2A1 VAMP3
Column: cas0105-0537-sd5.xls-Table_S2-A-Unnamed_31
Caption: Gene sets of the KEGG pathway, STAT3, NF-κB and PI3K/Akt

Genes (129): ABCC9 ATP6V0B ATP6V1B2 CACNA1D CACNA1F CACNG5 CACNG6 CALM2 CBLC CCL23 CCL3 CCNB1 CDC25B CDC42 CFL2 CHRM2 CLDN16 CLDN6 COL4A1 COX7A2L CPT2 CR1 CSF2 CTNNA1 CTNNB1 CXCR1 DAAM2 DDB2 DGAT2 DVL3 EI24 ENPP3 EP300 EPHA8 EPHX1 EXOG EXOSC8 FABP2 FCGR3A FGF23 FMO5 G6PC1 G6PC2 GLYCTK GNAS GOT2 GPD1L GPX7 GRB2 GSK3B GSN GSTK1 GSTP1 HLA-DPA1 HLA-G HMGCS1 HRAS HSPA1L HSPG2 HTR2A ICOS ID2 IFNA10 IFNA16 IFNAR1 IFNG IFNW1 IKBKB IL12B IL15RA IL1B IRF3 ITGA1 ITGA2 ITPK1 JMJD7-PLA2G4B KCNQ1 KIR2DL1 MALT1 MAOA MAP2K2 MAPK11 MAPK13 MAPK14 MAPK3 MAPK8 ME3 METTL6 MGAT1 MLH1 MT-CO2 NANS NCOR2 NT5C1A OR10AG1 PDHA1 PGF PIK3CA PIK3CB PIK3CG PIK3R1 PIK3R3 PLPP3 PPAT PRKAA2 PRKX PSMD1 RAB23 RAD23B RHOA RPA1 RPL34 SEPSECS SETD2 SMPD2 SMUG1 SORD SRD5A1 SRM SUCLG1 SUCLG2 SUFU TAF9 TAS2R16 TNFRSF13B UGDH UGT1A4 UGT2A3 VAMP4
Column: cas0105-0537-sd5.xls-Table_S2-A-Unnamed_32
Caption: Gene sets of the KEGG pathway, STAT3, NF-κB and PI3K/Akt

Genes (129): ABCD1 ATP6V0C ATP6V1C1 CACNA1E CACNA1S CACNG6 CACNG7 CALM3 CCDC6 CCL24 CCL3L1 CCNB2 CDC25C CHMP1B CHRM1 CHRM3 CLDN17 CLDN7 COL4A2 COX7B CR2 CSF2RA CTNNA2 CXCR2 CYP4A11 DAG1 DET1 DHRS3 DKK1 EDN1 ENTPD1 EPHB1 ERBB2 EXOSC9 FABP3 FADD FAS FCGR3B FGF3 G6PC2 GALM GNRH1 GPAM GPD2 GSK3B GSTA1 GSTT1 HACL1 HBEGF HCK HLA-DPB1 HMGCS2 HPGDS HSP90AA1 HSPA2 HTR2B IBSP ID3 IFNA13 IFNA17 IFNAR2 IFNG IKBKB IKBKG IL12A IL2 IL4 IRF7 ITGA10 ITGA2B ITPKA ITPR1 KDELR1 KIR2DL2 KRAS LAP3 MAOB MAP2K1 MAPK1 MAPK12 MAPK14 MAPK9 MET MGAT2 MIF MLH1 MSH2 MT-CO3 NCSTN NEFH NPL NSF NT5C1B OR10C1 PC PDHA2 PIK3CB PIK3CD PIK3R1 PIK3R2 PIK3R5 PIKFYVE PLPP2 PRNP PSMD11 RAF1 RBX1 RHEB ROCK1 RPA2 RPL35 SETD7 SHH SMPD3 SRD5A2 SUCLG2 TAF9B TARS1 TAS2R19 TAT TCF7 TDG TNFRSF13C TPI1 UGP2 UGT1A5 UGT2B10 ULK1 VAMP5
Column: cas0105-0537-sd5.xls-Table_S2-A-Unnamed_33
Caption: Gene sets of the KEGG pathway, STAT3, NF-κB and PI3K/Akt

Genes (124): ABCD2 ATP6V0D1 ATP6V1C2 CACNA1F CACNG7 CACNG8 CALM1 CALML3 CCL25 CCL3L3 CCNA1 CCNE1 CDC26 CHMP2A CHRM2 CHRM4 CLDN18 CLDN8 COL4A4 COX4I1 COX7B2 CSF3 CTNNA3 CYP4A22 DES DHRS4 DKK2 EDNRB EGFR ENTPD2 EPHB2 ERCC8 F10 FABP4 FAS FGF4 FGFR1 GADD45A GAPDH GCK GFUS GNRH2 GPAT2 GRIN2A GSTA2 GSTT2 HAO1 HLA-DQA1 HRAS HSD17B10 HSP90AB1 HSPA6 HSPA9 HTR2C ID4 IFNA14 IFNA2 IFNB1 IKBKB IKBKE IL12B IL4 INPP5D IRAK1 ITGA1 ITGA11 ITGA3 ITPKB ITPR2 JMJD7-PLA2G4B KDELR2 KIR2DL3 KMT5A KRAS LYN MAOA MAP2K2 MAP3K7 MAPK13 MAPK3 MAVS MGAT3 MSH3 MTOR MYC NEFL NFKB1 NOTCH1 NRAS NT5C2 OGDH OR10G2 PCK1 PDHB PGM1 PIK3CD PIK3CG PIK3R2 PIK3R3 PIP4K2A PRKACA PRKCA PSMD12 RASSF1 RFC1 RICTOR ROCK2 RPA3 RPL35A SMO SMPD4 SOD1 SRD5A3 TARS2 TAS2R20 TBP TCF7L1 TRDMT1 UGT1A1 UGT1A6 UGT2B11 ULK2 UNG VAMP7
Column: cas0105-0537-sd5.xls-Table_S2-A-Unnamed_34
Caption: Gene sets of the KEGG pathway, STAT3, NF-κB and PI3K/Akt

Genes (120): ABCD3 ATP6V0D2 ATP6V1D CACNA1G CACNG8 CALM2 CALML5 CCL26 CCL4 CCND1 CCNE2 CDC27 CHMP2B CHRM3 CHRM5 CLDN19 CLDN9 COL4A6 COX4I2 COX7C CSF3R CTNNB1 DAG1 DHRS4L2 DKK4 DMD ECI1 ENTPD3 EP300 EPHB3 F11 F11R FABP5 FANCL FASLG FGF5 FGFR2 GADD45B GCK GNRHR GRB2 GRIN2B GSTA3 GSTZ1 HAO2 HLA-DQA2 HSPA1A HSPA8 HSPD1 IFNA16 IFNA21 IFNG IKBKB IKBKG IL1A IL4I1 IL5 IRAK4 ITGA10 ITGA2 ITGA6 ITPR1 ITPR3 JUN KDELR3 KIR2DL5A LAT LCAT LCLAT1 LTA4H MAOB MAP2K1 MAPK1 MAPK14 MAPK8 MDM2 MGAT4A MSH6 NEFM NFKB1 NOTCH2 NRAS NT5C3A OGDHL OR10G3 PAK1 PCK2 PGF PGM2 PIK3CG PIK3R1 PIK3R3 PIK3R5 PIP4K2B PNMT PRKACB PRKCB PSMD13 RB1 RFC2 RPA4 RPL36 RPS6 SETDB1 SPHK1 STIP1 STK36 STS TARS3 TAS2R3 TBPL1 TCF7L2 TLR4 UGT1A10 UGT1A7 UGT2B15 ULK3 VAMP8 XRCC1 ZAP70
Column: cas0105-0537-sd5.xls-Table_S2-A-Unnamed_35
Caption: Gene sets of the KEGG pathway, STAT3, NF-κB and PI3K/Akt

Genes (116): ABCD4 ATP6V1E1 ATP6V1H CACNA1H CALM3 CALML6 CASP3 CCL27 CCL4L1 CCNE1 CDC16 CDC45 CDK1 CHMP4A CHRM4 CHRNA1 CLDN2 COL5A1 COX5A COX8A CRB3 CTNND1 DES DHRS9 DNTT DSC2 DVL1 ECHS1 ENTPD4 EPHB4 F12 FABP6 FBXO2 FGF6 FOXO1 FZD1 GADD45G GIT1 GPI GRB2 GSK3B GSTA4 H2AB1 HLA-DQB1 HMGCL HSPA1B IDH1 IFNA17 IFNA4 IKBKB IKBKE IL10 IL12A IL1B IL6 INHBA IRAK1 ISY1 ITGA11 ITGA2B ITGA4 ITGAV ITPR2 IVD KIR3DL1 KRAS LCLAT1 LIMK1 LIPC LSM1 LTC4S MAP2K2 MAPK3 MAPK9 MGAT4B MTOR MYC NAGS NFKBIA NOS1 NOTCH3 NT5E OR10G4 PAK2 PDHA1 PDPK1 PGM3 PIK3CA PIK3R1 PIK3R2 PIK3R5 PIP4K2C PKLR PRKACG PRKCG PSMD14 RFC3 RPL36A RPS6KA1 RPS6KA5 SETDB2 SPHK2 SSBP1 SUFU SULT1E1 TAS2R31 TAT TBPL2 TDO2 TLR5 TP53 UGT1A3 UGT1A8 UGT2B17 VARS1 VTI1A
Column: cas0105-0537-sd5.xls-Table_S2-A-Unnamed_36
Caption: Gene sets of the KEGG pathway, STAT3, NF-κB and PI3K/Akt

Genes (111): ABCG1 ATP6V1E2 CACNA1I CALML3 CCL28 CCL4L2 CCNE2 CD14 CD164 CDC20 CDC6 CDK2 CHMP4B CHRM5 CHRNA10 CLDN20 COL5A2 COX5B COX8C CXCL12 CYP4A11 DMD DSG2 DVL2 EHHADH ENTPD5 EPHB6 EPO F13A1 FABP7 FBXO4 FGF7 FZD10 GRB2 GSTA5 GTSE1 GYS1 H2AB2 HBEGF HK1 HLA-DRA HSD17B4 HSPA1L IDH2 IFNA2 IFNA5 IKBKG IL12B IL2 INHBB IRAK2 ITGA2 ITGA3 ITGA4 ITGAM ITGB1 ITPR3 KIR3DL2 LIMK2 LIPF LPCAT1 LRAT LSM2 MAP2K1 MAPK1 MAPK8 MCCC1 MET MGAT5 MS4A2 NFAT5 NFKBIB NOS1 NOTCH4 NRAS NT5M OR10G7 PAK3 PDHA2 PIK3CA PIK3CB PIK3R2 PIK3R3 PIP5K1A PKM PLA2G10 PLCG1 PMM1 PPP3CA PRF1 PRKX PSMD2 RFC4 RPL36AL RPS6KA2 SCNN1A SETMAR SPTLC1 SULT2B1 TAS2R38 TH THBS1 TPH1 TUBA1A UGT1A4 UGT1A9 UGT2B28 VARS2 VTI1B WNT1 YBX3
Column: cas0105-0537-sd5.xls-Table_S2-A-Unnamed_37
Caption: Gene sets of the KEGG pathway, STAT3, NF-κB and PI3K/Akt

Genes (116): ABCG2 AFDN ATP6V1F CACNA1S CALML5 CCL3 CCL5 CD63 CDC23 CDC25B CDC42 CDC7 CHMP4C CHRNA2 CLDN22 COL5A3 COX6A1 CPEB1 CRK CSNK2A1 CXCL8 CXCR4 CYC1 CYP4A22 DSP DVL3 EMD ENTPD6 EPOR F13B FADS2 FBXW11 FES FGF8 FZD2 GCDH GSK3B GSTK1 GYS2 H2AB3 HK2 HLA-DRB1 HRAS HSPA2 IDH1 IFNA21 IFNA6 IGF1 IGSF5 IL12A IL1A IL4 INHBC INS IRAK3 ITGA2B ITGA4 ITGB1 ITGB7 KLRC1 KRAS LAMA1 LAP3 LIPG LPCAT2 LSM3 MAP2K2 MAPK3 MAPK9 MCCC2 MGAT5B MUC2 NFATC1 NFKBIE NOS2 NRAS NUDT2 NUMB OCRL OR10G8 PAK4 PDGFA PDHB PIK3CB PIK3CD PIK3R3 PIK3R5 PIP5K1B PLA2G12A PLCG2 PMM2 PNPLA4 POLR1C PPP3CB PRKCD PSMD3 RAB11A RFC5 RPL37 RPS6KA3 SCNN1B SPTLC2 SUV39H1 TAS2R39 TNF TP53 TPH2 TPO TUBA1B UGT1A1 UGT1A5 UGT2A1 UGT2B4 WARS1 WNT10A YKT6
Column: cas0105-0537-sd5.xls-Table_S2-A-Unnamed_38
Caption: Gene sets of the KEGG pathway, STAT3, NF-κB and PI3K/Akt

Genes (117): ABCG4 ATP6V1G1 CALM1 CALML6 CCL3L1 CCL7 CD68 CDC25C CDC42 CDH1 CDK1 CHMP5 CHRNA3 CLDN23 COL6A1 COX6A2 CRKL CSNK2A2 CYBA CYCS EDNRA EMD ENTPD8 EP300 F2 FBXW7 FCER2 FGF9 FYN FZD3 FZR1 GK GNAS GSTM1 GSTP1 H2AJ HADH HK1 HK3 HLA-DRB3 HSPA4 IDH2 IFNA4 IFNA7 IGFBP3 IKBKB IL12B IL1B IL5 INHBE IRAK4 IRF3 ITGA3 ITGA5 ITGB2 ITPR1 KLRD1 LAMA2 LPAR1 LPCAT3 LPL LSM2 LSM4 LTBR LYN MAP2K4 MAPK1 MCEE MDM2 MEFV MGST1 MOGS NFATC2 NLK NOS1 NOS3 NPY NUMBL OR10G9 PAK6 PDGFB PDIA4 PDK1 PI4KA PIK3CD PIK3CG PIK3R5 PIP5K1C PKLR PLA2G10 PLA2G12B PNP POLR1D PPP3CC PRKCA PRKCE PSMD4 RAB11B RDH10 RENBP RPA1 RPL37A RPS6KA6 SCNN1G SUV39H2 TAS2R4 TRMT11 TUBA1C TYMP UGCG UGT1A10 UGT1A6 UGT2A3 UGT2B7 WARS1 WARS2 WNT10B
Column: cas0105-0537-sd5.xls-Table_S2-A-Unnamed_39
Caption: Gene sets of the KEGG pathway, STAT3, NF-κB and PI3K/Akt

Genes (112): ABCG5 ATP6V1G2 CALM2 CAPN1 CCL3L3 CCL8 CDC26 CDK2 CHMP6 CHRNA4 CLDN3 CLN3 COL6A2 COX6B1 CSK CSNK2B CYBB F2R FBXW11 FBXW8 FCGR1A FGFR1 FHIT FZD4 GFUS GJA1 GK2 GNA11 GNAI1 GSTM2 H2AZ2 HADHA HK2 HLA-DRB4 HRAS HSPA5 IFNA5 IFNA8 IGF1 IKBKG IL1B IL1R1 IRF7 IRS1 ITGA4 ITGA6 ITK ITPR2 JAK1 KMT5B LAMA3 LDHA LEFTY1 LPCAT4 LSM3 LSM5 LTA MADCAM1 MAP2K1 MAP2K7 MAPK3 MBOAT1 MECOM MGST2 MLYCD MMUT MT-CYB NAIP NFATC3 NRAS OAT OR10H1 PAK5 PARD3 PCK1 PDGFRA PI4KB PIK3CA PIK3CG PIK3R1 PIM1 PKM PLA2G12A PLA2G1B PLCB1 PLCG1 PNPT1 POLR3A PPP3R1 PRKCB PRKCZ PSEN1 PSMD6 RAB5A RDH11 RFT1 RPA2 RPL38 RPS6KB1 SFN TAS2R40 TUBA3C TYR UGT1A3 UGT1A7 UGT2B10 UGT8 UROD VEGFA WARS2 WNT11 YARS1
Column: cas0105-0537-sd5.xls-Table_S2-A-Unnamed_40
Caption: Gene sets of the KEGG pathway, STAT3, NF-κB and PI3K/Akt

Genes (110): ABCG8 ATP6V1G3 CALM3 CAPN2 CCL4 CCR1 CDC27 CDK4 CHP2 CHRNA5 CLDN4 CLN5 CLTA COL6A3 COX6B2 CTNNA1 CXCL8 CYFIP1 ESAM F3 FLT3 FOSL1 FZD5 FZR1 GART GNA12 GNAI2 GPR37 GSTM3 H2AX HADHB HGF HK3 HLA-DRB5 HMGCS2 HSP90AA1 HSPA6 IFNA6 IFNAR1 IL1RAP IL6 IRS2 ISG15 ITGA1 ITGA5 ITGA7 ITPR3 JAK2 JUN KMT5C LAMA4 LDHAL6A LEFTY2 LPGAT1 LSM4 LSM6 MAP2K2 MAP3K14 MAPK1 MBOAT2 MGST3 MPV17 MYC NFATC4 NFKB1 NRAS ODC1 OR10H2 OXCT1 PCK2 PDGFB PDGFRB PIDD1 PIK3C2A PIK3CB PIK3R1 PIK3R2 PIM2 PLA2G10 PLA2G12B PLA2G2A PLCB2 PLCG2 POLA1 POLR3B PPP3R2 PRF1 PRKCG PSEN2 PSMD7 PTPN1 RAB5B RDH12 RPA3 RPL39 RPN1 RPS6KB2 SGK1 SLC2A2 TAS2R41 TUBA3D TYRP1 UAP1 UGT1A4 UGT1A8 UGT2B11 UROS VEGFB WNT16 YARS2
Column: cas0105-0537-sd5.xls-Table_S2-A-Unnamed_41
Caption: Gene sets of the KEGG pathway, STAT3, NF-κB and PI3K/Akt

Genes (107): ATP6V1H BUD23 CALML3 CASP3 CCL4L1 CCR10 CDK1 CDK6 CFTR CHRNA6 CHUK CLDN5 CLTA CLTB COL6A6 COX6C CTNNA2 CXCL8 CYFIP2 ECI2 EZR F5 FLT3LG FRAT1 FZD6 GDA GNA13 GNAI3 GSTM4 HERC1 HLA-E HRAS HSP90AB1 HSPA8 HTRA2 IFNA7 IFNAR2 IL3 ILK IRS4 ITGA10 ITGA6 ITGA8 JAM2 JMJD7-PLA2G4B JUN KRAS LAMA5 LDHAL6B LSM5 LSM7 LYPLA1 MACROH2A1 MAP2K5 MAP3K1 MAPK10 MAPK3 MDM2 MGLL MPV17L NFKB1 NFKBIA NHERF2 ODC1 OR10H3 OTC OXCT2 PGF PIGR PIK3C2B PIK3CA PIK3CD PIK3R2 PIK3R3 PLA2G12A PLA2G1B PLA2G2C PLCB1 PLCB3 PML POLA2 POLR3C POMC PRKACA PRPH PSENEN PSMD8 PTPN6 PTPRN RAB5C RAF1 RDH16 RPA4 RPL3L RPN2 RPTOR SLC2A4 TAS2R42 TMLHE TNF TUBA3E UGDH UGT1A5 UGT1A9 UGT2B15 VEGFC WNT2
Column: cas0105-0537-sd5.xls-Table_S2-A-Unnamed_42
Caption: Gene sets of the KEGG pathway, STAT3, NF-κB and PI3K/Akt

Genes (103): CALML5 CASP7 CCL4L2 CCR2 CDK2 CDK7 CDKN1A CHRNA7 CLDN6 CLTB CLTC COMP COX7A1 CRK CTNNA3 DIAPH1 F11R F7 FRAT2 FZD7 GMPR GNAQ GP1BA GSK3B GSTM5 HERC2 HLA-F HSP90AA1 HSP90B1 IFI30 IFNA8 IFNB1 IGF1 IKBKB IL3RA IRAK1 ITGA11 ITGA7 ITGA9 JAM3 JUN LAMB1 LAT LDHB LPL LSM6 LTBP1 LYPLA2 MACROH2A2 MAP3K2 MAP3K7 MAPK3 MARCKS MDM4 MPHOSPH6 MT-ATP8 MVK NFKBIA NFKBIB NSD2 OPLAH OR10H4 P4HA1 PCCA PIK3C2G PIK3CA PIK3CB PIK3CG PIK3R3 PIK3R5 PLA2G12B PLA2G2A PLA2G2D PLCB2 PLCB4 PNLIP POLD1 POLR3D PPARA PPARD PRKACB PRPH2 PSME1 PTCRA PTPRB PTPRN2 RARB RDH5 RPL4 SOCS1 ST6GAL1 STK11 STX4 TAP1 TAS2R43 TGFB1 TUBA4A UGP2 UGT1A6 UGT2A1 UGT2B17 WNT2B XPA
Column: cas0105-0537-sd5.xls-Table_S2-A-Unnamed_43
Caption: Gene sets of the KEGG pathway, STAT3, NF-κB and PI3K/Akt

Genes (104): CALML6 CASP8 CCL5 CCR3 CDKN1A CDKN1B CHRNA9 CLDN7 CLTC CLTCL1 COX7A2 CRK CRKL CTNNB1 DIAPH2 F8 FZD1 FZD8 GMPR2 GNAI1 GNAS GP1BB GSTO1 H2AZ1 HERC3 HLA-G HRAS HSP90AB1 IFNA1 IFNAR1 IFNG IGF1 IGF1R IL10 INPP5D IRAK1 IRAK4 ITGA2 ITGA8 ITGAV JUN KIDINS220 KRAS LAMB2 LCK LDHC LSM7 MAPK1 MAPK10 MAPK8 MARCKSL1 MBOAT1 ME1 MT-CO1 NAA38 NFKBIB NLRC4 NOS2 NRAS NSD3 OR10H5 P4HA2 PCCB PERP PGD PIK3C3 PIK3CB PIK3CD PIK3R1 PIK3R5 PLA2G1B PLA2G2C PLA2G2E PLCB3 PLCD1 PLD1 PNLIPRP1 POLD2 POLR3F PPARGC1A PRKACG PSME2 PTPRF RAB5A RAF1 RASSF1 RBPJ RDH8 RPL41 SOCS2 STRADA STT3A TAP2 TAS2R45 TNF TNFRSF13B TUBA8 UGT1A7 UGT2A3 UGT2B28 UXS1 VAMP2 WNT3 XPC
Column: cas0105-0537-sd5.xls-Table_S2-A-Unnamed_44
Caption: Gene sets of the KEGG pathway, STAT3, NF-κB and PI3K/Akt

Genes (94): CAMK2A CASP9 CCL7 CCR4 CDKN1B CDKN2A CHP2 CHRNB1 CLDN8 CLTCL1 COX10 COX7A2L CRKL CSF1R CTTN DAXX DIAPH3 F9 FZD10 FZD9 GMPS GNAI2 GP5 GSTO2 GUCY1A2 H2BW2 HERC4 ICAM1 IFNA10 IFNAR2 IFNGR1 IGF1 IGF1R IL2 INPP5K IRAK2 IRF3 ITGA2B ITGA9 ITGB1 KRAS LAMB3 LCP2 LHB LYN MAGOH MAPK11 MAPK3 MAPK9 MBOAT2 MMP1 MYO10 NFKBIE NLRP1 NUDT12 OR10J1 P4HA3 PCK1 PIK3CA PIK3CD PIK3CG PIK3R2 PLA2G2A PLA2G2D PLA2G2F PLCB4 PLCD3 PMAIP1 PNLIPRP2 POLD3 POLR3G PRKAA1 PRKCA PSME3 PTEN PTPRJ RAC1 RARA RASSF5 RBPJL RETSAT RPL5 RRM1 SOCS3 STT3B TAS2R46 TENT4A TNFRSF13C TSC1 TUBAL3 UGT1A8 UGT2B10 UGT2B4 WNT3A
Column: cas0105-0537-sd5.xls-Table_S2-A-Unnamed_45
Caption: Gene sets of the KEGG pathway, STAT3, NF-κB and PI3K/Akt

Genes (96): CAMK2B CCL8 CCR5 CDK5 CDKN1C CDKN2B CHRNB2 CLDN9 COX11 COX7B CPEB1 CTNNB1 CTNS CXCR1 DDIT3 DOCK1 EPB41 FGA FZD2 GNAI1 GNAI3 GP9 GSTP1 GUCY1A1 GUCY1A2 H2BW1 HUWE1 IFNA13 IFNB1 IFNGR2 IGF1R IKBKB IL4 INS IRAK3 IRF5 ITGA3 ITGAL ITGAV ITGB3 KRAS LAMB4 MAGED1 MAGOHB MALT1 MAP2K1 MAP2K4 MAPK12 MAPK7 MBOAT7 MTOR MYC NCF1 NLRP3 NR1H3 NRAS NUDT19 PAPOLA PCK2 PIK3CB PIK3CG PIK3R1 PIK3R3 PLA2G2C PLA2G2E PLA2G3 PLCD4 PNPLA3 POLD4 POLR3GL PPM1D PPP1CA PRKAA2 PRKCB PRODH PSME4 PTPRM RAC2 RAF1 RB1 RELA RFNG RPE65 RPL6 RRM2 SLC1A2 SOCS4 TAS2R5 TNFRSF17 TSC2 TUBB TUSC3 UGT1A9 UGT2B11 UGT2B7 WNT4
Column: cas0105-0537-sd5.xls-Table_S2-A-Unnamed_46
Caption: Gene sets of the KEGG pathway, STAT3, NF-κB and PI3K/Akt

Genes (95): ARHGAP35 CAMK2D CCR1 CCR6 CDK5R1 CDKN2A CEBPA CHRNB3 CNTN1 COX15 COX7B2 CTSA CUL1 CXCR2 DIAPH1 DUSP1 EGF EPB41L1 FGB FZD3 GNAI2 GSTT1 GUCY1A1 GUCY1B1 GYPA H3-3A IFNA14 IFNE IKBKG IL5 INS INSR IRAK4 IRF7 ITCH ITGA4 ITGAL ITGB1 ITGB2 ITGB4 L1CAM LAMC1 MAP2K1 MAP2K2 MAP3K14 MAPK13 MYC NAA38 NECTIN1 NOD1 NODAL NRAS OLR1 OR10J5 PAK1 PAOX PAPOLB PCYT1A PDHA1 PIK3AP1 PIK3CD PIK3R1 PIK3R2 PIK3R5 PLA2G2D PLA2G2F PLA2G4A PLCE1 PLPP1 POLE POLR3H PPP1CB PRKAB1 PRKCG PRODH2 PSMF1 PTEN RAC3 RPL7 RPS6KB1 RRM2B RXRA SNW1 SOD1 SOS1 TAS2R50 TNF TNFSF13 TUBB1 UGT1A1 UGT2A1 UGT2B15 ULK1 UMPS WNT5A
Column: cas0105-0537-sd5.xls-Table_S2-A-Unnamed_47
Caption: Gene sets of the KEGG pathway, STAT3, NF-κB and PI3K/Akt

Genes (90): CAMK2G CCR10 CCR7 CDKN2B CHRNB4 CHUK CNTN2 COX17 COX7C CTSB CXCR4 DOCK1 DUSP10 ECI2 EGFR EPB41L2 ESPL1 FGG FZD4 GNAI3 GSTT2 GUCY1B1 H3-3B HLA-DRA ICAM1 IFNA16 IFNG INS IRS1 ITGA5 ITGB2 ITGB3 ITGB5 ITPR1 JUN KEAP1 KRAS LAMA2 LAMC2 LIMK1 MAP2K2 MAP2K3 MAPK1 MAPK10 MAPK14 NCBP1 NCK1 NECTIN2 NOD2 NOG OR10K1 PAPOLG PCK1 PCYT1B PDGFA PDHA2 PIK3CA PIK3CG PIK3R2 PIK3R3 PLA2G10 PLA2G2E PLA2G3 PLA2G4B PLCG1 PLPP3 POLE2 POLR3K PPP1CC PRKAB2 PRKX PYCR1 RAD51 RAF1 RCHY1 RPL7A RPS6KB2 RXRB SMS SOS2 TAS2R60 TNF TNFSF13B TUBB2A UGT1A10 UGT2A3 UGT2B17 ULK2 UPB1 WNT5B
Column: cas0105-0537-sd5.xls-Table_S2-A-Unnamed_48
Caption: Gene sets of the KEGG pathway, STAT3, NF-κB and PI3K/Akt

Genes (91): CAMK4 CCR2 CCR8 CDKN2C CHP2 CHRND CKS1B CNTNAP1 COP1 COX8A CTSC DAB2 DUSP14 EGF ENAH EPB41L3 FBXO43 FZD5 GNAO1 GSTZ1 GUCY2C H3-5 HLA-DRB1 IFNA17 IFNGR1 INSRR IRS2 ITGA4 ITGA6 ITGB4 ITGB6 ITPR2 KIR2DL1 KLHL13 KLKB1 LAMC3 LBP LIMK2 MAP2K4 MAP2K5 MAP2K7 MAP3K14 MAPK11 MAPK3 MAPK8 MT-CO2 NCBP2 NCK2 NECTIN3 OR10K2 PARN PCK2 PCYT2 PDGFB PDHB PECR PIK3CB PIK3R1 PIK3R3 PIK3R5 PITX2 PLA2G12A PLA2G2F PLA2G4A PLA2G4E PLCG2 PLPP2 POLE3 PPP1R12A PRF1 PRKAG1 PSTPIP1 PYCARD PYCR2 RAF1 RALGDS RPL8 RUNX1 RXRG SEC61A1 SRM TAS2R7 TCF7 TNFRSF1A TUBB2B UGT1A3 UGT2B10 UGT2B28 ULK3 UPP1 WNT6
Column: cas0105-0537-sd5.xls-Table_S2-A-Unnamed_49
Caption: Gene sets of the KEGG pathway, STAT3, NF-κB and PI3K/Akt

Genes (94): CCKAR CCR3 CCR9 CDKN2D CHRNE CNTNAP2 COL4A1 COX8C CTSD DNAJC6 DUSP16 EGFR EXOC3 EZR FBXO5 FZD6 GNAQ GUCY2D H2AC1 HLA-DRB3 IFNA2 IFNGR2 IRS4 ITGA7 ITGAL ITGB5 ITGB7 ITPR3 KIR2DL2 KLHL9 KLK3 KNG1 LRRC4C LRRK2 LY96 MAD2L1 MAOA MAP2K6 MAP2K7 MAP3K14 MAPK12 MAPK9 MARCKSL1 MAX MDM2 MGST1 MT-CO1 MT-CO3 MYD88 NECTIN4 NRAS OR10P1 PATL1 PDGFC PDPK1 PEMT PEX1 PFKL PIK3CD PIK3R2 PIK3R5 PLA2G12B PLA2G3 PLA2G4B PLA2G5 PLCG1 PLCZ1 POLE4 PPP1R1A PPP2CA PRKAG2 PYCARD PYCR3 RALA RELA RHOA RPL9 RPRM RUNX1T1 SEC61A2 SNU13 SOS1 TAS2R8 TCF7L1 TG TNFRSF1B TUBB4B TXNDC12 UGT1A4 UGT2B11 UGT2B4 UPP2 VEGFA WNT7A
Column: cas0105-0537-sd5.xls-Table_S2-A-Unnamed_50
Caption: Gene sets of the KEGG pathway, STAT3, NF-κB and PI3K/Akt

Paper: PMC4317839 (part 2 of 5)
